Gene lists read by software from the paper's tables and supplementary files (Rummagene). Names were converted to human gene symbols, whatever the organism studied; row order is not kept.

Genes (44): IKBKG, MECP2, SCN1A, DKC1, PHEX, PSEN1, FBN1, CHD7, COL3A1, FLNA, RUNX2, KRT5, CASR, OTC, NLRP3, F8, TGFBR2, PHOX2B, SMN1, NF1, AR, TSC2, PAH, IDS, VHL, SLC6A8, SPAST, CYBB, HPRT1, ARX, MYH9, FGFR3, HRAS, LMNA, COL1A1, F9, RPGR, SOX9, KCNJ11, RP2, COL1A2, RB1, DMD, CREBBP
Column: CG-11-387.nxml--Gene
Caption: **2**  SGV and Hereditary Diseases Demonstrating Somatic Gene Mutations or CNV (in Parts Adopted from [2] and [16])LMNACIAS1SPG4SCN1ACOL3A1VHLCASRp63FGFR3PHOX2BD4Z4*SMN1RUNX2COL1A2CHD7TGFBR2HRASKCNJ11KRT5PAHRBPS1FBN1TSC2CREBBPNF1COL1A1SOX9MYH9PHEXARXDMDCYBBOTCRPGRRP2ARHPRT1F9F8IKBKGIDSFLNAMECP2DKC1SLC6A8

Paper: PMC3018718
